Paper: PMC4816177
Gene lists read by software from the paper's tables and supplementary files (Rummagene). Names were converted to human gene symbols, whatever the organism studied; row order is not kept.

Column: cddis2015394x1.docx-0-Suppl_Table_I
Caption: Click here for additional data file
Genes (10): CD2, CD34, CD4, CD5, CD7, CD8A, CD99, KIT, MME, PTPRC

Column: cddis2015394x1.docx-3-Suppl_Table_IV_Patients_immunophenotype_at_diagnosis
Caption: Click here for additional data file
Genes (19): ANPEP, CD14, CD19, CD2, CD33, CD34, CD38, CD4, CD44, CD5, CD52, CD7, CD8A, CD99, FLT3, KIT, MME, NCAM1, PTPRC

Column: cddis2015394x1.docx-5-UP-REGULATED_IN_GOOD_RESPONDERS_GIV8_and_GIV16; cddis2015394x1.docx-5-UP-REGULATED_IN_GOOD_RESPONDERS_GIV8_and_GIV16_4
Caption: Click here for additional data file
Genes (265): ACTMAP, ADAMTS3, ADCY7, AFAP1L2, AFG2A, AGL, AHR, AKAP7, AP2B1, APOL3, ARHGAP21, ASIC1, ATP6V0A2, ATXN7L1, AZI2, BCAP31, BEX5, BICRAL, BRD7, BTBD8, BUB3, C11orf71, C1RL, C2CD2, CBFB, CCDC112, CCDC32, CCDC47, CD96, CDC16, CDC7, CDC73, CDKN1A, CENPN, CEP170, CFLAR, CHKA, CNIH1, CNTLN, COX15, CPLANE1, CRAMP1, CRYBG2, CSGALNACT2, CSRP2, CTCF, CTH, CTPS2, CTSO, CYB5R1, CYP51A1, DARS1, DBF4B, DCTD, DCTPP1, DDIAS, DDX60, DELE1, DENND5B, DEPDC1B, DET1, DLL1, DUSP1, DYNC2I1, DZIP3, EEF2K, EFNA4, EGR1, EIF5B, ELAVL1, ELK3, EOGT, EPG5, EPSTI1, ERAP1, ERBIN, ERI1, FAAH2, FAM32A, FBXO25, FBXO4, FKRP, FLCN, FLT1, FNIP1, FOS, FOXO6, FRMD8, FUCA1, GABRQ, GATAD2A, GCM1, GINS3, GLMN, GPR137B, GRB10, GSE1, H2AJ, H2BC17, HAUS4, HAUS5, HDGFL3, HELLS, HMMR, IDH1, IER3, IFIT1, IFT22, INTS14, IRGQ, ISG20, JADE2, JAG1, JMJD6, KHDC1, KIF5C, KIZ, KLHL24, KLHL42, LAPTM4A, LCMT2, LNPEP, LPGAT1, LSR, MAML2, MAMLD1, MANF, MAP3K20, MAPK8IP3, MEPCE, METTL25, MICA, MICALL1, MLH1, MLKL, MLXIP, MON1B, MPHOSPH6, MRPS27, MRPS33, MTERF3, MTHFR, MYO1B, NAGPA, NANS, NBN, NCOA2, NDE1, NDUFB5, NEDD4, NFE2L3, NFYC, NIPA2, NIPSNAP3A, NLRP3, NMI, NRTN, NTNG2, NUDT7, OXCT1, PCYOX1, PDSS2, PEX5L, PHTF2, PIF1, PIGK, PIGV, PIK3CG, PLEKHB2, PLPP3, PLSCR1, PNISR, POGLUT3, POT1, PPIE, PRIMPOL, PRKD3, PROSER2, PRRT2, PSMG1, PTPMT1, PTS, PVRIG, R3HCC1, RAB37, RAB40C, RAB5IF, RAD50, RAPGEF6, RASD1, RBM23, RCSD1, RGS5, RIT1, RLN1, RNASEH2B, RNLS, ROBO3, RRM2, S1PR5, SAMD13, SBNO1, SDE2, SELENOS, SEPHS1, SETDB1, SHOC2, SIDT1, SLAMF6, SLC25A44, SLC31A1, SLC35E1, SLC41A3, SLC9A6, SMAD1, SMARCA1, SMARCAL1, SNN, SPC25, SPSB3, SREK1, STARD9, SV2C, TAF9B, TBC1D1, TBCK, TIGD1, TM2D2, TMED2, TMEM184B, TMEM50A, TNFRSF19, TPBG, TRAM1L1, TRIM36, TRMT11, TSC22D1, TSEN34, TSPAN7, TTC29, TTC7B, UBE2E1, VDR, VOPP1, VPREB1, VPS26A, VRK2, VWA8, WARS2, XRCC4, YTHDC2, ZBTB2, ZC3H4, ZCCHC14, ZCCHC9, ZFP1, ZFP36L1, ZFX, ZFYVE16, ZHX2, ZMYND11, ZNF267, ZNF415, ZNF678, ZNF791
